Paper: PMC11216209
Gene lists read by software from the paper's tables and supplementary files (Rummagene). Names were converted to human gene symbols, whatever the organism studied; row order is not kept.

Column: peerj-12-17628-s006.txt--name
Genes (55): BCDIN3D, IGFBP3, BACH2, RBPJL, RASA4B, U2AF1L4, EGR1, THBS3, OAS1, ABCG1, ACER2, C17orf113, TENM2, OASL, NDST3, BCLAF1P2, HOXC9, CAMK1, DDIT4, RAB26, ACOT1, CYP39A1, NDUFS7, ADORA1, PPP1R2B, ULK2, FAM86B1, SOHLH2, GGT7, IL17RC, S1PR4, C1QL3, PAMR1, SPRR2D, MFAP5, U2AF1, IL20RB, TNFSF15, NPIPB15, GALNT3, SELENOH, KRT5, INPP5D, DHRS2, MINDY4, TNFRSF9, DDIT3, FAM222A, ZFPL1, SNORC, OLAH, HTR4, MYCT1, LIME1, HS3ST1
